Paper: PMC8995437
Gene lists read by software from the paper's tables and supplementary files (Rummagene). Names were converted to human gene symbols, whatever the organism studied; row order is not kept.

Column: JCMM-26-2285.nxml--Gene_symbol
Caption: In order to understand the mechanisms of lnc‐PINK1‐**2**  List of the dysregulated genes in lnc‐PINK1‐2:5 overexpressing cells infected with PR/8Vector controlHP1BP3TXNIPCLDN2DHRS2BIRC3HERPUD1IFNL3C11orf96HIST1H3BHIST1H2BEMAFFHIST2H2BFHIST1H1DIFNL2ATF3TRIML2HIST1H2BOEGR1OR2B6HIST2H3DIFNB1BHLHA15CH25H
Genes (22): IFNL2, CLDN2, TXNIP, OR2B6, TRIML2, BIRC3, H3C2, H2BC18, C11orf96, HERPUD1, IFNL3, DHRS2, IFNB1, H3C13, H1-3, CH25H, EGR1, H2BC17, HP1BP3, ATF3, BHLHA15, MAFF
